Paper: PMC7049171
Source: Rummagene, which extracts columns of genes from supplementary tables. Genes are given as human symbols even where the study used another organism, and not in the table's order.

Column: pnas.1916164117.sd02.xlsx-Sheet1-gene_name
Genes (271): ADAMTS18, ADAMTSL1, ADAMTSL2, ADCY8, ADGRD2, AFAP1, AGR2, ALDH18A1, ALX1, AMOTL1, ANKK1, AR, ASNS, ATF3, ATP11A, ATP2C2, ATP6V0E1, ATP6V1H, ATP9A, BHLHE23, BRINP3, C11orf87, C18orf21, C18orf32, C3orf18, C3orf52, C9orf85, CA8, CACNG4, CALCRL, CAPS2, CCDC141, CCDC3, CCDC34, CCDC40, CCN1, CCN2, CDH22, CDH4, CDK3, CDYL2, CEBPB, CEP126, CH25H, CHAC1, CHADL, CHIC2, CHRNA7, CHST15, CISH, CLTRN, CMKLR2, CNTN1, CNTN6, CNTNAP5, COL22A1, COL9A1, CREB3L3, CRYBG2, CSF1R, CSGALNACT1, CTBS, CYP26C1, DAZL, DCN, DLX3, DLX5, DOC2B, DOLK, DSCAM, ECEL1, EDA2R, EDNRB, EGR1, EGR4, EIF4E3, EMP1, ENC1, EPHA8, EXD3, FABP3, FAH, FAM53B, FAXC, FBP1, FBXO2, FBXO25, FBXO9, FBXW11, FHAD1, FHOD1, FICD, FMOD, FOS, FOXG1, FSD1L, GABBR2, GABRA4, GABRG2, GALNT10, GALNT14, GCG, GJA5, GPN3, GPR158, GPR75, GPRC5B, GPT2, GRIK3, GSTA3, H3C13, HAND1, HBE1, HBG1, HBG2, HBZ, HERPUD1, HHIP, HOXA7, HOXD9, HPSE2, HTR1B, HTR7, IGSF11, IL18, IL1RAP, IL1RAPL2, IL22RA1, INSC, ITGB3, ITGB8, ITPR3, JAG2, JDP2, JUN, KAZN, KCNG1, KCTD19, KIAA0319, KLF9, KLHDC7A, KNDC1, KRT14, LARP6, LBH, LDLRAD3, LGALS3, LMO2, LMX1A, MACC1, MAFF, MAGI2, MBOAT2, MDK, MGLL, MMEL1, MMP17, MRPL53, MTHFD2, MYBPC3, MYO16, NDFIP2, NDST4, NDUFS6, NEFL, NEFM, NKX2-8, NR1H4, NR2C2, NTN1, NTNG1, NXNL2, NYX, OAT, OCA2, OCSTAMP, ODF2L, OSGIN1, OTX2, P2RY4, PAOX, PCDH15, PCSK6, PEAR1, PHF24, PHGDH, PIK3IP1, PIMREG, POLR3G, POPDC3, PRDM6, PRELP, PRICKLE1, PRKAR2B, PRKCE, PRSS35, PSAT1, PSPH, PTBP3, PTGER3, PTPRR, RAB23, RAB39A, RASGRP3, RBBP8NL, RD3, REEP3, RET, RGCC, RHOV, RIBC2, RIPK4, RIPPLY3, RNF122, RNF14, RUNX2, SCN3A, SEC24D, SELENOP, SEPTIN5, SESN2, SESN3, SHH, SHISAL1, SLC12A8, SLC1A4, SLC25A47, SLC26A9, SLC28A3, SLC30A2, SLC38A2, SLC3A1, SLC4A5, SLC6A9, SLC7A11, SLC9A3, SOX10, SPART, SPON1, SPP1, STAC, STOX1, SVOPL, SYT14, TCEANC, TFAP2A, TFAP2B, TGFBRAP1, THBS1, THRSP, THSD4, TM4SF19, TMEM63C, TMEM67, TNC, TOX3, TRIM2, TRPM8, TTC39A, TTN, TUBAL3, TUBB6, UNC119, UPP1, USH1C, VEGFA, VSNL1, XPNPEP2, ZC2HC1A, ZDHHC23, ZNF385D
